Paper: PMC10888660
Gene lists read by software from the paper's tables and supplementary files (Rummagene). Names were converted to human gene symbols, whatever the organism studied; row order is not kept.

Column: ijms-25-01985.nxml-Table_1-Gene
Genes (14): P2RX1 P2RY12 P2RX5 P2RY13 P2RX3 P2RY6 P2RY14 P2RX2 P2RY2 P2RY1 P2RX7 P2RX4 P2RY4 P2RX6
